Source: Rummagene, which extracts columns of genes from supplementary tables. Genes are given as human symbols even where the study used another organism, and not in the table's order.

Genes (32): FTO, AGT, ACE, GABRA6, NOS3, DBH, GALNT13, OXTR, BDNF, AMPD1, COMT, DRD3, CHRM2, IL6, HSD17B14, DRD1, HTR2A, SLC16A1, CKM, IGF2, TRHR, DRD2, ACTN3, DRD4, PPARA, CPNE5, HIF1A, CTNNA2, SOD2, IGF1, PPARG, UCP2
Column: genes-13-02001.nxml--Gene_SNV
Caption: The SNVs in 33 genes (see **Table 1**)  Gene and single nucleotide variant (SNV) informationHTR2AACTN3AMPD1ADRB2ACEAGTBDNFCOMTCTNNA2CHRM2CPNE5CKMDBHDRD1DRD2DRD3DRD4FTOGABRA6HSD17B14HIF1AIGF1IGF2IL6NOS3OXTRPPARAPPARGGALNT13SLC16A1SOD2TRHRUCP2

Paper: PMC9689905
